Source: Rummagene, which extracts columns of genes from supplementary tables. Genes are given as human symbols even where the study used another organism, and not in the table's order.

Genes (12): ARMC7, ATP5PD, GGA3, JPT1, KCTD2, MIF4GD, MRPS7, NT5C, NUP85, SLC16A5, SLC25A19, SUMO2
Column: BJD-186-997-s013.xlsx-amp_genes_conf_95-Unnamed_2
Caption: 18 including 16 amplification peaks (APs) and 11 deletion peaks (DPs) (Figure S6a, Table **S4**)  Table S4 a The significant amplification peaks and deletion peaks in dermatofibrosarcoma protuberans. Table S4b The significant amplification peaks and the mapping genes in dermatofibrosarcoma protuberans. Table S4c The significant deletion peaks and the mapping genes in dermatofibrosarcoma protuberans  Click here for additional data file

Genes (582): ABCD4, ABHD12B, ABHD4, ACIN1, ACOT1, ACOT2, ACOT4, ACOT6, ACTN1, ACTR10, ACYP1, ADAM20, ADAM21, ADCK1, ADCY4, ADSS1, AHNAK2, AHSA1, AJUBA, AK7, AKAP5, AKAP6, AKT1, ALDH6A1, ALKBH1, AMN, ANG, ANGEL1, ANKRD9, AP1G2, AP4S1, AP5M1, APEX1, AREL1, ARF6, ARG2, ARHGAP5, ARHGEF40, ARID4A, ARMH4, ASB2, ASPG, ATG14, ATG2B, ATL1, ATP5MJ, ATP6V1D, ATXN3, BAG5, BATF, BAZ1A, BBOF1, BCL11B, BCL2L2, BCL2L2-PABPN1, BDKRB1, BDKRB2, BEGAIN, BMP4, BRF1, BRMS1L, BTBD6, BTBD7, C14orf119, C14orf132, C14orf180, C14orf39, C14orf93, CALM1, CARMIL3, CATSPERB, CBLN3, CCDC175, CCDC177, CCDC196, CCDC197, CCDC198, CCDC85C, CCDC88C, CCNB1IP1, CCNK, CDC42BPB, CDC50B, CDCA4, CDH24, CDKL1, CDKN3, CEBPE, CEP128, CEP170B, CFL2, CGRRF1, CHD8, CHGA, CHMP4A, CHURC1, CHURC1-FNTB, CIDEB, CINP, CIPC, CKB, CLBA1, CLEC14A, CLMN, CMA1, CMTM5, CNIH1, COA8, COCH, COQ6, COX16, COX8C, CPNE6, CPSF2, CRIP1, CRIP2, CTSG, CYP46A1, DAAM1, DACT1, DAD1, DCAF11, DCAF4, DCAF5, DDHD1, DDX24, DEGS2, DGLUCY, DHRS1, DHRS2, DHRS4, DHRS4L2, DHRS7, DICER1, DIO2, DIO3, DLGAP5, DLK1, DLST, DMAC2L, DNAAF2, DNAL1, DORIP1, DPF3, DTD2, DYNC1H1, EAPP, EDDM3A, EDDM3B, EFCAB11, EFS, EGLN3, EIF2B2, EIF2S1, EIF5, EMC9, EML1, EML5, ENTPD5, ERG28, ERH, ERO1A, ESR2, ESRRB, EVL, EXD2, EXOC3L4, EXOC5, FAM161B, FAM177A1, FAM181A, FANCM, FBLN5, FBXO33, FBXO34, FCF1, FERMT2, FITM1, FKBP3, FLRT2, FLVCR2, FNTB, FOS, FOXA1, FOXG1, FOXN3, FRMD6, FSCB, FUT8, G2E3, GALC, GALNT16, GARIN2, GCH1, GEMIN2, GLRX5, GMFB, GMPR2, GNG2, GNPNAT1, GOLGA5, GON7, GPATCH2L, GPHB5, GPHN, GPR132, GPR135, GPR137C, GPR33, GPR65, GPR68, GPX2, GSC, GSKIP, GSTZ1, GTF2A1, GZMB, GZMH, HAUS4, HEATR4, HEATR5A, HECTD1, HHIPL1, HIF1A, HNRNPC, HOMEZ, HSP90AA1, HSPA2, IFI27, IFI27L1, IFI27L2, IFT43, IL25, INF2, INSM2, IPO4, IRF2BPL, IRF9, ISCA2, ISM2, ITPK1, JAG2, JDP2, JKAMP, JPH4, KCNH5, KCNK10, KCNK13, KHNYN, KIAA0586, KIF26A, KLC1, KLHDC1, KLHDC2, KLHL28, KLHL33, KTN1, L2HGDH, L3HYPDH, LGALS3, LGMN, LIN52, LRFN5, LRP10, LRR1, LRRC74A, LTB4R, LTB4R2, LTBP2, LYSET, MAP3K9, MAP4K5, MAPK1IP1L, MARK3, MAX, MBIP, MDGA2, MDP1, MED6, METTL17, METTL3, MGAT2, MIA2, MIDEAS, MIPOL1, MIS18BP1, MLH3, MMP14, MNAT1, MOAP1, MOK, MRPL52, MTA1, MTHFD1, MYH6, MYH7, NAA30, NDRG2, NDUFB1, NEDD8, NEDD8-MDP1, NEK9, NEMF, NFATC4, NFKBIA, NGB, NGDN, NID2, NIN, NKX2-1, NKX2-8, NOP9, NOVA1, NOXRED1, NPAS3, NPC2, NRDE2, NRL, NRXN3, NUBPL, NUDT14, NUMB, NYNRIN, OR10G2, OR10G3, OR11G2, OR11H12, OR11H2, OR11H4, OR11H6, OR4E2, OR4K1, OR4K13, OR4K14, OR4K15, OR4K17, OR4K2, OR4K5, OR4L1, OR4M1, OR4N2, OR4N5, OR4Q3, OR5AU1, OR6S1, OSGEP, OTUB2, OTX2, OXA1L, PABPN1, PACS2, PALS1, PAPLN, PAPOLA, PARP2, PAX9, PCK2, PCNX1, PCNX4, PELI2, PGF, PIGH, PIP4P1, PLD4, PLEK2, PLEKHD1, PLEKHG3, PLEKHH1, PNMA1, PNN, PNP, POLE2, POMT2, POTEG, POTEM, PPM1A, PPP1R13B, PPP1R36, PPP1R3E, PPP2R3C, PPP2R5C, PPP2R5E, PPP4R3A, PPP4R4, PRIMA1, PRKCH, PRKD1, PRMT5, PRORP, PROX2, PRPF39, PSEN1, PSMA3, PSMA6, PSMB11, PSMB5, PSMC1, PSMC6, PSME1, PSME2, PTGDR, PTGER2, PTGR2, PTPN21, PYGL, RAB15, RAB2B, RABGGTA, RAD51B, RALGAPA1, RBM23, RBM25, RCOR1, RDH11, RDH12, REC8, REM2, RGS6, RHOJ, RIN3, RIOX1, RIPK3, RNASE1, RNASE10, RNASE11, RNASE12, RNASE13, RNASE2, RNASE3, RNASE4, RNASE6, RNASE7, RNASE8, RNASE9, RNF31, RPGRIP1, RPL10L, RPL36AL, RPS29, RPS6KA5, RPS6KL1, RTL1, RTN1, RTRAF, SALL2, SAMD15, SAMD4A, SAV1, SCFD1, SDR39U1, SEC23A, SEL1L, SERPINA1, SERPINA10, SERPINA11, SERPINA12, SERPINA3, SERPINA4, SERPINA5, SERPINA6, SERPINA9, SETD3, SGPP1, SIPA1L1, SIVA1, SIX1, SIX4, SIX6, SLC10A1, SLC22A17, SLC24A4, SLC25A21, SLC25A29, SLC25A47, SLC35F4, SLC38A6, SLC39A2, SLC39A9, SLC7A7, SLC7A8, SLC8A3, SLIRP, SMOC1, SNAPC1, SNW1, SNX6, SOCS4, SOS2, SPATA7, SPTB, SPTLC2, SPTSSA, SRP54, SRSF5, SSTR1, STON2, STRN3, STXBP6, STYX, SUPT16H, SUSD6, SYNDIG1L, SYNE2, SYNE3, SYNJ2BP, SYNJ2BP-COX16, SYT16, TBPL2, TC2N, TCL1A, TCL1B, TDP1, TDRD9, TECPR2, TEDC1, TEP1, TEX22, TGFB3, TGM1, THTPA, TIMM9, TINF2, TM9SF1, TMED10, TMED8, TMEM121, TMEM179, TMEM229B, TMEM253, TMEM260, TMEM63C, TMX1, TNFAIP2, TOGARAM1, TOMM20L, TOX4, TPPP2, TRAF3, TRAPPC6B, TRIM9, TRIP11, TRMT5, TRMT61A, TSHR, TSSK4, TTC5, TTC7B, TTC8, TTC9, TTLL5, TXNDC16, UBR7, UNC79, VASH1, VCPKMT, VIPAS39, VRK1, VRTN, VSX2, VTI1B, WARS1, WDHD1, WDR20, WDR25, WDR89, XRCC3, YLPM1, YY1, ZBTB1, ZBTB25, ZBTB42, ZC2HC1C, ZC3H14, ZDHHC22, ZFHX2, ZFP36L1, ZFYVE1, ZFYVE21, ZFYVE26, ZNF219, ZNF410, ZNF839
Column: BJD-186-997-s013.xlsx-amp_genes_conf_95-Unnamed_16

Genes (1106): AANAT, AARSD1, AATF, ABCA10, ABCA5, ABCA6, ABCA8, ABCA9, ABCC3, ABHD15, ABI3, ABR, ACACA, ACADVL, ACAP1, ACBD4, ACE, ACLY, ACOX1, ACSF2, ACTG1, ADAM11, ADAP2, ADORA2B, ADPRM, AFMID, AIPL1, AKAP1, AKAP10, ALDH3A1, ALDH3A2, ALDOC, ALKBH5, ALOX12, ALOX12B, ALOX15, ALOX15B, ALOXE3, ALYREF, AMZ2, ANAPC11, ANKFN1, ANKFY1, ANKRD13B, ANKRD40, ANKRD40CL, AOC2, AOC3, AP2B1, APOH, APPBP2, ARHGAP23, ARHGAP27, ARHGAP44, ARHGDIA, ARHGEF15, ARL16, ARL17A, ARL17B, ARL4D, ARL5C, ARMC7, ARRB2, ARSG, ASB16, ASGR1, ASGR2, ASIC2, ASPA, ASPSCR1, ATAD5, ATP1B2, ATP2A3, ATP5MC1, ATP5PD, ATP6V0A1, ATPAF2, ATXN7L3, AURKB, AXIN2, B4GALNT2, B9D1, BACC1, BAHCC1, BAIAP2, BCAS3, BCL6B, BECN1, BHLHA9, BIRC5, BLMH, BLTP2, BORCS6, BPTF, BRCA1, BRIP1, BTBD17, C17orf100, C17orf107, C17orf58, C17orf67, C17orf75, C17orf78, C1QBP, C1QL1, C1QTNF1, CA10, CA4, CACNA1G, CACNB1, CACNG1, CACNG4, CACNG5, CALCOCO2, CAMKK1, CAMTA2, CANT1, CARD14, CASC3, CASKIN2, CAVIN1, CBX1, CBX2, CBX4, CBX8, CCDC137, CCDC144A, CCDC40, CCDC42, CCDC43, CCDC47, CCDC57, CCL1, CCL11, CCL13, CCL14, CCL15, CCL16, CCL18, CCL2, CCL23, CCL3, CCL3L1, CCL3L3, CCL4, CCL4L1, CCL4L2, CCL5, CCL7, CCL8, CCR10, CCR7, CCT6B, CD300A, CD300C, CD300E, CD300LB, CD300LD, CD300LF, CD300LG, CD68, CD7, CD79B, CDC27, CDC42EP4, CDC6, CDK12, CDK3, CDK5R1, CDK5RAP3, CDR2L, CDRT15, CDRT15L2, CDRT4, CENPV, CEP112, CEP95, CFAP52, CFAP97D1, CHAD, CHCT1, CHD3, CHMP6, CHRNB1, CHRNE, CISD3, CLDN7, CLEC10A, CLTC, CNP, CNTD1, CNTNAP1, CNTROB, COA3, COASY, COG1, COIL, COL1A1, COPRS, COPS3, COPZ2, CORO6, COX10, COX11, CPD, CPSF4L, CRHR1, CRK, CRLF3, CRYBA1, CSF3, CSH1, CSH2, CSHL1, CSNK1D, CTC1, CTDNEP1, CTNS, CUEDC1, CWC25, CXCL16, CYB561, CYB5D1, CYB5D2, CYBC1, CYGB, CYTH1, DBF4B, DCAF7, DCAKD, DCXR, DDX42, DDX5, DDX52, DERL2, DGKE, DHRS11, DHRS13, DHRS7B, DHRS7C, DHX33, DHX40, DHX58, DHX8, DLG4, DLX3, DLX4, DNAAF19, DNAH17, DNAH2, DNAH9, DNAI2, DNAJC7, DOC2B, DPH1, DRC3, DRG2, DUS1L, DUSP14, DUSP3, DVL2, DYNLL2, EFCAB13, EFCAB3, EFCAB5, EFNB3, EFTUD2, EIF1, EIF4A1, EIF4A3, EIF5A, ELAC2, ELP5, EMC6, EME1, ENDOV, ENGASE, ENO3, ENPP7, EPN2, EPN3, EPOP, EPX, ERAL1, ERBB2, ERLN, ERN1, ETV4, EVI2A, EVI2B, EVPL, EVPLL, EXOC7, EZH1, FAAP100, FADS6, FAM117A, FAM171A2, FAM20A, FAM222B, FASN, FBF1, FBXL20, FBXO39, FBXO47, FBXW10, FBXW10B, FDXR, FGF11, FKBP10, FLCN, FLII, FLOT2, FMNL1, FN3K, FN3KRP, FNDC8, FOXJ1, FOXK2, FOXN1, FOXO3B, FSCN2, FTSJ3, FXR2, FZD2, G6PC1, G6PC3, GAA, GABARAP, GALK1, GALR2, GAS2L2, GAS7, GAST, GCGR, GDPD1, GEMIN4, GFAP, GGA3, GGNBP2, GGT6, GH1, GH2, GHDC, GID4, GIP, GIT1, GJC1, GJD3, GLOD4, GLP2R, GLTPD2, GNA13, GNGT2, GOSR1, GOSR2, GP1BA, GPATCH8, GPR142, GPR179, GPRC5C, GPS1, GPS2, GRAP, GRAPL, GRB2, GRB7, GRIN2C, GRN, GSDMA, GSDMB, GUCY2D, H3-3B, HAP1, HASPIN, HCRT, HDAC5, HEATR6, HEATR9, HELZ, HES7, HEXD, HEXIM1, HEXIM2, HGS, HIC1, HID1, HIGD1B, HLF, HNF1B, HOXB1, HOXB13, HOXB2, HOXB3, HOXB4, HOXB5, HOXB6, HOXB7, HOXB8, HOXB9, HROB, HS3ST3A1, HS3ST3B1, HSD17B1, HSF5, HSPB9, ICAM2, IFI35, IFT20, IGF2BP1, IGFBP4, IKZF3, IL40, INCA1, INPP5K, INTS2, ITGA2B, ITGA3, ITGAE, ITGB3, ITGB4, JMJD6, JPT1, JUP, KANSL1, KAT2A, KAT7, KCNAB3, KCNH4, KCNH6, KCNJ12, KCNJ16, KCNJ18, KCNJ2, KCTD11, KCTD2, KDM6B, KIAA0753, KIF18B, KIF19, KIF1C, KIF2B, KLHL10, KLHL11, KPNA2, KPNB1, KRABD2, KRT10, KRT12, KRT13, KRT14, KRT15, KRT16, KRT17, KRT19, KRT20, KRT222, KRT23, KRT24, KRT25, KRT26, KRT27, KRT28, KRT31, KRT32, KRT33A, KRT33B, KRT34, KRT35, KRT36, KRT37, KRT38, KRT39, KRT40, KRT9, KRTAP1-1, KRTAP1-3, KRTAP1-5, KRTAP16-1, KRTAP17-1, KRTAP2-1, KRTAP2-2, KRTAP2-4, KRTAP3-1, KRTAP3-2, KRTAP3-3, KRTAP4-1, KRTAP4-11, KRTAP4-12, KRTAP4-2, KRTAP4-3, KRTAP4-4, KRTAP4-5, KRTAP4-6, KRTAP4-7, KRTAP4-8, KRTAP4-9, KRTAP9-1, KRTAP9-2, KRTAP9-3, KRTAP9-4, KRTAP9-8, KRTAP9-9, KSR1, LASP1, LGALS3BP, LGALS9, LGALS9B, LGALS9C, LHX1, LIAT1, LIG3, LIMD2, LLGL1, LLGL2, LMTK1, LOC728392, LPO, LRRC37A, LRRC37A2, LRRC37A3, LRRC37B, LRRC3C, LRRC45, LRRC46, LRRC59, LRRC75A, LSM12, LUC7L3, LYRM9, LYZL6, MAFG, MAP2K3, MAP2K4, MAP2K6, MAP3K14, MAP3K3, MAPK7, MAPT, MBTD1, MCRIP1, MED1, MED11, MED13, MED24, MED31, MED9, MEIOC, MEOX1, METRNL, METTL16, METTL23, METTL2A, MFAP4, MFSD11, MFSD6L, MGAT5B, MIEF2, MIEN1, MIF4GD, MILR1, MINK1, MIS12, MKS1, MLLT6, MLX, MMD, MMP28, MNT, MPDU1, MPO, MPP2, MPP3, MPRIP, MRC2, MRM1, MRM3, MRPL10, MRPL12, MRPL27, MRPL38, MRPL45, MRPL58, MRPS23, MRPS7, MSI2, MSL1, MTMR4, MTNAP1, MXRA7, MYADML2, MYBBP1A, MYCBPAP, MYH1, MYH10, MYH13, MYH2, MYH3, MYH4, MYH8, MYL4, MYO15A, MYO15B, MYO18A, MYO19, MYO1C, MYO1D, MYOCD, NAA38, NACA2, NAGLU, NAGS, NARF, NAT9, NATD1, NBR1, NCBP3, NCOR1, NDEL1, NDUFAF8, NEK8, NEURL4, NEUROD2, NF1, NFE2L1, NGFR, NHERF1, NKIRAS2, NLE1, NLGN2, NLK, NLRP1, NME1, NME1-NME2, NME2, NMT1, NOG, NOL11, NOS2, NOTUM, NPB, NPEPPS, NPLOC4, NPTX1, NR1D1, NSF, NSRP1, NT5C, NT5C3B, NT5M, NTN1, NUFIP2, NUP85, NUP88, NXN, NXPH3, ODAD4, ODF4, OGFOD3, OMG, OR1A1, OR1A2, OR1D2, OR1D4, OR1D5, OR1E1, OR1E2, OR1G1, OR3A1, OR3A2, OR3A3, OR4D1, OR4D2, ORMDL3, OSBPL7, OTOP2, OTOP3, OVCA2, OXLD1, P2RX1, P2RX5, P3H4, P4HB, PAFAH1B1, PCGF2, PCTP, PCYT2, PDE6G, PDK2, PECAM1, PELP1, PEMT, PER1, PEX12, PFAS, PFN1, PGAP3, PGBDF, PGS1, PHB1, PHF12, PHF23, PHOSPHO1, PIGL, PIGS, PIGW, PIK3R5, PIK3R6, PIMREG, PIP4K2B, PIPOX, PIRT, PITPNA, PITPNC1, PITPNM3, PLCD3, PLD2, PLD6, PLEKHH3, PLEKHM1, PLSCR3, PLXDC1, PMP22, PNMT, PNPO, POLDIP2, POLG2, POLR2A, PPM1D, PPM1E, PPP1R1B, PPP1R27, PPP1R9B, PPY, PRAC1, PRAC2, PRCD, PRKAR1A, PRKCA, PROCA1, PRPF8, PRPSAP1, PRPSAP2, PRR11, PRR15L, PRR29, PSMB3, PSMB6, PSMC3IP, PSMC5, PSMD11, PSMD12, PSMD3, PSME3, PTRH2, PVALEF, PYCR1, PYY, QRICH2, QTGAL, RAB11FIP4, RAB34, RAB37, RAB40B, RAB5C, RABEP1, RAC3, RAD51C, RAD51D, RAI1, RAMP2, RANGRF, RAP1GAP2, RAPGEFL1, RARA, RASD1, RASL10B, RBFOX3, RCVRN, RDM1, RECQL5, RETREG3, RFFL, RFLNB, RFNG, RGS9, RHBDF2, RHBDL3, RHOT1, RILP, RNASEK, RND2, RNF112, RNF135, RNF157, RNF167, RNF213, RNF222, RNF43, RNFT1, RPA1, RPAIN, RPH3AL, RPL19, RPL23, RPL23A, RPL26, RPL27, RPL38, RPRML, RPS6KB1, RPTOR, RSAD1, RSKR, RTN4RL1, RUNDC1, RUNDC3A, SACK1G, SAMD14, SAP30BP, SARM1, SAT2, SCARF1, SCIMP, SCN4A, SCO1, SCPEP1, SCRN2, SDF2, SDK2, SEBOX, SEC14L1, SECTM1, SENP3, SEPTIN4, SERPINF1, SERPINF2, SEZ6, SGCA, SGSH, SGSM2, SHBG, SHISA6, SHMT1, SHPK, SIRT7, SKA2, SKAP1, SLC13A2, SLC13A5, SLC16A11, SLC16A13, SLC16A3, SLC16A5, SLC16A6, SLC25A10, SLC25A11, SLC25A19, SLC25A35, SLC25A39, SLC26A11, SLC2A4, SLC35B1, SLC35G3, SLC35G6, SLC38A10, SLC38A12, SLC39A11, SLC43A2, SLC46A1, SLC47A1, SLC47A2, SLC4A1, SLC52A1, SLC5A10, SLC6A4, SLFN11, SLFN12, SLFN12L, SLFN13, SLFN14, SLFN5, SMARCD2, SMARCE1, SMCR8, SMG6, SMG8, SMIM5, SMTNL2, SMURF2, SMYD4, SNF8, SNX11, SOCS3, SOCS7, SOST, SOX15, SOX9, SP2, SP6, SPACA3, SPAG5, SPAG7, SPAG9, SPATA20, SPATA22, SPATA32, SPDYE4, SPECC1, SPEM1, SPEM2, SPHK1, SPMAP1, SPNS2, SPNS3, SPOP, SPPL2C, SRCIN1, SREBF1, SRP68, SRR, SRSF1, SRSF2, SSH2, SSTR2, ST6GALNAC1, ST6GALNAC2, STAC2, STARD3, STAT3, STAT5A, STAT5B, STH, STRADA, STX8, STXBP4, SUMO2, SUPT4H1, SUPT6H, SUZ12, SYNGR2, SYNRG, TAC4, TACO1, TADA2A, TAF15, TANC2, TAOK1, TAX1BP3, TBC1D16, TBC1D26, TBC1D28, TBC1D3, TBC1D3B, TBC1D3C, TBC1D3F, TBC1D3G, TBC1D3H, TBCD, TBKBP1, TBX2, TBX21, TBX4, TCAP, TEFM, TEKT1, TEKT3, TEN1, TEPSIN, TEX14, TEX19, TEX2, THRA, TIMM22, TIMP2, TK1, TLCD1, TLCD2, TLCD3A, TLK2, TM4SF5, TMC6, TMC8, TMEM100, TMEM101, TMEM102, TMEM106A, TMEM107, TMEM11, TMEM132E, TMEM220, TMEM235, TMEM256, TMEM88, TMEM92, TMEM94, TMEM95, TMEM97, TMEM98, TMIGD1, TMUB2, TNFAIP1, TNFRSF13B, TNFSF12, TNFSF12-TNFSF13, TNFSF13, TNK1, TNRC6C, TNS4, TOB1, TOM1L1, TOM1L2, TOP2A, TOP3A, TP53, TP53I13, TRAF4, TRAPPC1, TRARG1, TRIM16, TRIM25, TRIM37, TRIM47, TRIM65, TRPV1, TRPV2, TRPV3, TSEN54, TSPAN10, TSPOAP1, TSR1, TTC19, TTLL6, TTYH2, TUBD1, TUBG1, TUBG2, TVP23B, TVP23C-CDRT4, TXNDC17, UBALD2, UBB, UBE2G1, UBE2O, UBE2Z, UBTF, ULK2, UNC119, UNC13D, UNC45B, UNK, USH1G, USP22, USP32, USP36, USP43, USP6, UTP18, UTP6, UTS2R, VAMP2, VAT1, VCF1, VEZF1, VMA12, VMO1, VMP1, VPS25, VPS53, VTN, WBP2, WDR45B, WDR81, WFIKKN2, WIPF2, WIPI1, WNK4, WNT3, WNT9B, WRAP53, WSB1, WSCD1, XAF1, XYLT2, YBX2, YPEL2, YWHAE, ZACN, ZBTB4, ZFP3, ZMYND15, ZNF18, ZNF207, ZNF232, ZNF286A, ZNF287, ZNF385C, ZNF594, ZNF624, ZNF652, ZNF750, ZNF830, ZNHIT3, ZPBP2, ZSWIM7, ZZEF1
Column: BJD-186-997-s013.xlsx-amp_genes_conf_95-Unnamed_17

Genes (136): A4GALT, ACO2, ACR, ADM2, ADSL, ALG12, ARFGAP3, ARHGAP8, ARSA, ATF4, ATP5MGL, ATXN10, BIK, BRD1, CACNA1I, CCDC134, CDPF1, CELSR1, CENPM, CERK, CHADL, CHKB, CIMAP1B, CPT1B, CRELD2, CSDC2, CYB5R3, CYP2D6, CYP2D7, DENND6B, DESI1, DNAJB7, EFCAB6, ENTHD1, EP300, FBLN1, GRAMD4, GRAP2, GTSE1, HDAC10, IL17REL, KIAA0930, KLHDC7B, L3MBTL2, LMF2, MAPK11, MAPK12, MAPK8IP2, MCAT, MCHR1, MEI1, MGAT3, MIEF1, MIOX, MLC1, MOV10L1, MPPED1, MRTFA, NAGA, NCAPH2, NDUFA6, NFAM1, NUP50, PACSIN2, PANX2, PARVB, PARVG, PDGFB, PHETA2, PHF21B, PHF5A, PIM3, PKDREJ, PLXNB2, PMM1, PNPLA3, PNPLA5, POLDIP3, POLR3H, PPARA, PPP6R2, PRR5, PRR5-ARHGAP8, RABL2B, RANGAP1, RBX1, RIBC2, RPL3, RPS19BP1, RRP7A, RTL6, SACK1F, SAMM50, SBF1, SCO2, SCUBE1, SELENOO, SERHL2, SGSM3, SHANK3, SHISA8, SHISAL1, SIRAL2, SLC25A17, SMC1B, SMDT1, SMIM45, SNU13, SREBF2, ST13, SULT4A1, SYCE3, SYNGR1, TAB1, TAFA5, TBC1D22A, TCF20, TEF, TNFRSF13C, TNRC6B, TOB2, TRABD, TRMU, TSPO, TTC38, TTLL1, TTLL12, TUBGCP6, TYMP, UPK3A, WBP2NL, WNT7B, XPNPEP3, XRCC6, ZBED4, ZC3H7B
Column: BJD-186-997-s013.xlsx-del_genes_conf_95-Unnamed_4

Genes (947): A1BG, A3GALT2, A4GNT, ABCA3, ABCA8, ABCC3, ABHD17A, ABR, ACAT2, ACE, ACP1, ACTN4, ADAM29, ADARB2, ADGRB2, ADGRE5, ADGRG1, AEBP1, AGAP3, AHNAK2, AIF1, AIPL1, AKAP13, AKT1S1, ALAD, ALDH1B1, ALDH2, ALOX5, ALPK1, AMDHD2, AMN, AMZ2, ANKDD1B, ANKLE1, ANKRD11, ANKRD2, ANKRD29, ANKRD30A, ANKRD30B, ANKRD31, ANKRD36, ANKRD36C, ANKRD54, ANKRD63, ANKS1B, ANKZF1, ANO2, ANO8, AP2A1, AP3S1, AP5Z1, APOBEC3G, APPBP2, AQP7, ARAP3, ARFGEF1, ARGLU1, ARHGAP22, ARHGAP27, ARHGAP39, ARHGDIA, ARHGEF10L, ARID1A, ARID1B, ARK2N, ARL2BP, ARSB, ASB18, ASIC3, ASPH, ATAD2B, ATAD3A, ATAD3B, ATF7IP, ATP11C, ATP13A2, ATP1A1, ATP2A3, ATP5PO, ATP6V1B1, ATXN1, ATXN2L, ATXN7L2, AVIL, B4GALNT3, BABAM1, BANK1, BCAM, BCL9L, BCLAF1, BECN1, BICRA, BMP4, BNIP5, BOK, BPI, BRCA1, BRD4, BRD9, BRSK2, BSN, BTBD17, BTBD19, C10orf71, C11orf24, C1QL2, C1QTNF9B, C20orf203, C2CD4C, C6orf15, CABYR, CACHD1, CACNA1C, CACNA1G, CACNA1I, CALCRL, CAMSAP3, CAND2, CAPN15, CAPRIN2, CARD10, CARD11, CATSPER2, CBL, CCDC116, CCDC40, CCDC42, CCDC74A, CCDC80, CCDC88B, CCNT2, CCT3, CD163, CD248, CD6, CDAN1, CDC20B, CDC27, CDH9, CDHR5, CDKN2B, CEACAM16, CEACAM5, CELA3A, CEP131, CEP192, CERS2, CFAP46, CFAP65, CGB2, CHD4, CHDH, CHI3L1, CHMP4C, CHRND, CIMIP2A, CISD2, CKAP4, CKAP5, CLCF1, CLDN15, CLEC16A, CLEC18A, CLEC18B, CLPB, CNN2, CNTN3, COL11A2, COL4A4, COL5A1, COL6A3, COPG1, CORO6, CORO7, CPN2, CR1, CRACD, CRCP, CREB3L4, CRHR2, CRISPLD1, CROCC2, CRYBA4, CSF2RA, CSPG4, CTAGE4, CTBP2, CTIF, CTNNB1, CTSA, CUBN, CYBA, CYP1B1, CYP26A1, CYP27B1, CYP2D6, CYP2F1, DAAM2, DAB2, DCAF11, DCANP1, DCHS1, DCST2, DCUN1D1, DDX17, DDX4, DDX60L, DGKZ, DHRS12, DHX16, DHX36, DHX37, DHX58, DISP2, DISP3, DLGAP1, DLGAP4, DMAC1, DMRTA1, DNAH1, DNAH2, DNAJB2, DNASE1L2, DNMBP, DRD5, DUSP15, DVL1, DYNC1H1, DYNLT2, DYRK1A, E2F8, EARS2, EDA, EEF1G, EFCAB8, EFTUD2, EHBP1L1, EIF2AK1, EIF3B, ELFN2, ELL3, ELOVL6, EML2, ENDOD1, ENO2, EPHA1, EPHB3, EPN3, EPS15L1, ERC2, ERICH3, ERV3-1, ESPN, EXOC3L1, EYA2, F13A1, F7, FAAP20, FAM110A, FAM169A, FAM184B, FAM193A, FAM194C, FAM20A, FAM47C, FAM8A1, FAN1, FANCD2, FASN, FBLN2, FBRS, FBXO15, FBXW10, FCGBP, FEZ1, FFAR1, FKRP, FLAD1, FLG, FLG2, FLOT2, FNBP4, FOXD4L3, FOXN4, FOXO6, FRG1, FRK, FRMD8, FRMPD4, FSD1L, FTCD, FUT3, GAA, GABBR1, GABRG3, GALR3, GAPVD1, GAREM1, GAS2L2, GBF1, GCN1, GDF15, GDPD3, GFRA2, GGCX, GIGYF2, GLB1, GLMP, GLRX2, GML, GOLGA2, GOLGA5, GOLGA6L2, GPC2, GPX8, GRB7, GRHL3, GRIPAP1, GRM3, GSAP, GSDMC, GSPT1, GSS, GSTCD, GTF3C1, GTPBP1, GZMH, HACE1, HAO2, HCAR2, HCAR3, HDAC6, HEATR1, HEATR3, HEPH, HERC2, HES7, HIVEP3, HLA-A, HLA-B, HLA-C, HLA-DOA, HLA-DQA1, HLA-DQA2, HLA-DQB1, HLA-DRB1, HLA-DRB5, HNRNPCL2, HOXC11, HRNR, HS3ST6, HSPA6, HSPBAP1, ICAM2, ICAM5, ID4, IFNA17, IGFN1, IKZF4, IL10RB, IL18BP, IL32, IL4R, IL7R, ING1, INPP5J, INSR, INTS3, IPO7, IPPK, IQCF5, IQGAP2, IRF2BPL, IRF7, IRS4, ITGAE, JAK3, JAKMIP2, JAKMIP3, JMJD7-PLA2G4B, KCNA7, KCNC3, KCNC4, KCNJ12, KCNJ18, KCNJ4, KCNN2, KCNQ1, KCNQ2, KCTD8, KDM2A, KDR, KHDRBS3, KIAA1549, KIF19, KIF1B, KIF20B, KIF23, KIF26B, KIFBP, KIT, KLHL7, KLK7, KMO, KMT2C, KRT26, KRT35, KRTAP1-1, KRTAP10-1, KRTAP10-11, KRTAP10-12, KRTAP10-4, KRTAP10-6, KRTAP13-1, KRTAP19-4, KRTAP4-9, LAIR1, LAMA3, LAMB2, LCOR, LGALS9C, LIFR, LILRA6, LIMCH1, LIPA, LIPT2, LMNB2, LMO7, LMTK1, LMTK3, LOC102724197, LONP1, LONRF1, LRBA, LRFN1, LRFN3, LRP1, LRP1B, LRP2, LRRC36, LRRC41, LRRC74B, LRTM3, LSM11, LY75, LZTS2, MACROD1, MADCAM1, MAGEC1, MAN2A2, MAN2B2, MAP2K2, MAP2K3, MAP3K1, MAP6, MAPK4, MATR3, MC2R, MCEMP1, MCM5, MDH1, MED12, MED22, MEI1, METTL15, MEX3B, MICAL1, MICALL1, MIDEAS, MIDN, MKI67, MLLT1, MN1, MNT, MRPL19, MRPL28, MRPS34, MRS2, MS4A8, MSH5, MT1H, MTCL1, MTFMT, MTSS1, MTX1, MUC16, MUC17, MUC2, MUC20, MUC22, MUC3A, MUC4, MUC5B, MUC6, MXRA7, MYBBP1A, MYH15, MYH3, MYH8, MYO16, MYO19, NACAD, NAGS, NAP1L5, NBPF10, NBPF12, NBPF14, NBPF20, NBPF26, NCKAP5L, NCOA4, NCOA6, NCR2, NCS1, NDUFS2, NEDD4L, NEMF, NEURL1, NEURL4, NEXN, NIBAN2, NKD1, NKX2-3, NLGN2, NLGN4X, NLRC3, NLRC4, NMUR2, NOTCH1, NOTCH2, NOX5, NPHP3, NPIPB15, NPIPB5, NPPA, NPR1, NRG1, NT5DC4, NTF3, NTSR1, NUDCD3, NUDT16L1, NUMBL, NUP160, NYNRIN, OAS1, OBSCN, ODF1, OPN4, OR10G4, OR11G2, OR2A7, OR2L3, OR2T12, OR2T34, OR2T4, OR4C3, OR4D11, OR4K1, OR51A2, OR51B2, OR51T1, OR52K2, OR52M1, OR52N4, OR52R1, OR5H1, OR5M3, OR7C2, OR7D2, OR8B2, OR8U1, OR9G1, ORC4, OSBPL3, OTOG, OTOP2, OTOP3, P2RX4, PABPC1, PABPC3, PADI3, PAMR1, PARP8, PASK, PAXX, PCDHA5, PCDHA8, PCDHB10, PCDHB12, PCDHB7, PCDHGA5, PCMTD1, PCSK1, PDE4DIP, PDE6A, PDE6C, PDE8B, PDLIM2, PDLIM5, PDPR, PELP1, PGAP4, PHF2, PHYKPL, PI4K2B, PIAS2, PIDD1, PIEZO1, PIGW, PIK3IP1, PITPNM1, PITPNM3, PKD1, PKHD1, PKHD1L1, PKP4, PLAG1, PLBD1, PLCG1, PLCH1, PLEC, PLEKHA6, PLEKHG2, PLEKHG3, PLIN4, PLIN5, PLOD3, PNCK, PODNL1, POGZ, POLE4, POLR2F, POLR2J3, POM121C, POTEC, POTEH, POTEM, POU2F2, PPIAL4G, PPM1E, PPP1R14A, PPP6R2, PRAMEF1, PRAMEF2, PRAMEF4, PRH2, PRIMA1, PRKAR1A, PRKCZ, PRODH, PRPF6, PRPF8, PRRC2C, PRSS1, PRSS3, PRSS38, PSMC5, PSMD6, PSMD9, PTCH1, PTEN, PTPN5, PTPN7, PTPRB, PTPRD, PTPRF, PTPRJ, PTPRZ1, PUS3, PXDN, PXN, PZP, RAB37, RALY, RAP1GAP2, RASGRF1, RASL11B, RAVER1, RBM47, RBMX, RBMXL1, RBPJL, RCAN3, RCOR1, RDH5, RECQL5, REG3A, RELN, REN, RETNLB, RETSAT, RFPL2, RFPL4A, RFPL4AL1, RGS12, RHOT1, RHPN2, RILP, RIPOR2, RNF169, RNF187, RNF2, RNF216, RNF222, RNF26, RNF8, RP1L1, RPGRIP1L, RPL8, RPS6KL1, RPTOR, RPUSD3, RRS1, RTL8A, RUFY3, RUSC1, RYR2, RYR3, SALL3, SARDH, SARM1, SASH1, SBNO2, SCAF4, SCAPER, SCGB1C1, SCN11A, SCNN1D, SCNN1G, SDK2, SEC24B, SELENBP1, SEMG1, SERPINA1, SERPINA3, SF3A2, SFN, SFPQ, SH2B3, SH3BP1, SHCBP1, SHOX, SIRPA, SIX4, SKA3, SKIDA1, SLC16A14, SLC25A5, SLC26A5, SLC26A6, SLC27A3, SLC34A1, SLC35D3, SLC35G4, SLC35G5, SLC4A1AP, SLC7A8, SLC8A2, SLC9A3, SLC9D1, SLX4, SMC4, SMG1, SMTNL1, SNED1, SNX21, SOBP, SOCS2, SOX1, SP3, SP8, SPATA20, SPATA31A6, SPATA31C1, SPATC1, SPDYE1, SPECC1, SPINK2, SPOUT1, SPTB, SPTBN5, SRGAP2B, SRPRB, SSH2, SSTR2, STAB1, STK38L, STXBP4, STXBP5, SUGCT, SULT2B1, SURF1, SUSD2, SVIL, SWSAP1, SYDE1, SYNE2, SYNGAP1, SYT15, SYT3, SYVN1, TAAR5, TAF1L, TAS1R2, TAS2R31, TAS2R42, TAS2R50, TBCD, TBCE, TBL3, TCF20, TCHH, TCOF1, TDG, TEAD4, TENM2, TENM4, TEPSIN, TEX13A, TEX14, TFAP2E, TFPI, TGFBR1, TGIF2LY, TGM5, THAP12, THAP9, TIGD5, TIMMDC1, TIRAP, TM6SF2, TMEM147, TMEM170B, TMEM176B, TMEM184B, TMEM200C, TMEM201, TMEM209, TMEM215, TMF1, TMX2, TNFAIP3, TNRC6A, TNS2, TNS3, TOMM40, TOR1AIP1, TPSAB1, TPSB2, TPSD1, TPTE, TRAK1, TRANK1, TRAPPC9, TRARG1, TRIM64B, TRIO, TRIOBP, TRMT10C, TRPM5, TRRAP, TSLIG3C, TSPAN2, TSPY8, TTBK1, TTC21B, TTC22, TTC27, TTC39B, TTC7B, TTLL10, TTN, TUBA3E, TUBB8, TUBGCP3, TULP1, TYRO3, TYSND1, U2SURP, UBE2N, UBFD1, UBIAD1, UBN1, UBQLN3, UBTFL1, UFC1, UNC5CL, UQCRFS1, URGCP, USP9X, VAC14, VCAN, VMO1, VWA5B2, VWA7, VWC2, VWCE, VXN, WBP2, WDFY4, WDR54, WDR81, WFS1, WHRN, WIZ, WNK1, WNK2, WWTR1, XRCC3, YBX2, YJEFN3, YJU2, ZACN, ZBP1, ZBTB39, ZC3H3, ZC3H4, ZC3H6, ZDHHC11, ZDHHC19, ZFHX2, ZFP57, ZFR, ZFTRAF1, ZIC3, ZMYM3, ZMYM4, ZNF141, ZNF154, ZNF257, ZNF343, ZNF48, ZNF600, ZNF609, ZNF646, ZNF700, ZNF710, ZNF727, ZNF736, ZNF91, ZNF93, ZNHIT3, ZSCAN31, ZSWIM6, ZXDB, ZZEF1
Column: BJD-186-997-s008.xlsx-Somatic_genes-Unnamed_2
Caption: median of 20 variations, including SNVs and small insertions and deletions (Figure S1d, Table **S2**)  Table S2 a The identified somatic variants in dermatofibrosarcoma protuberans. Table S2b The identified single‐nucleotide substitutions in dermatofibrosarcoma protuberans. Table S2c Mutational signatures identified in dermatofibrosarcoma protuberans. Table S2 d Tumour mutation burden (TMB) per megabase in 53 dermatofibrosarcoma protuberans samples. Table S2e Somatic genes. Table S2f The identified driver genes using oncodriveCLUST algorithm in dermatofibrosarcoma protuberans  Click here for additional data file

Paper: PMC9325047 (part 1 of 2)
